Gene lists read by software from the paper's tables and supplementary files (Rummagene). Names were converted to human gene symbols, whatever the organism studied; row order is not kept.

Genes (31): GJD2, NYAP2, PROKR2, ZNF99, MYOD1, FADS6, SYT10, HTR1A, NDST4, OR4N4, XKR7, MCHR2, ROS1, TMC3, KLK5, HTR3B, G6PC2, ESX1, OR14I1, IL1RAPL2, CTXN3, GLRA1, LHX5, GLRA3, GLP1R, SLC25A21, DGKK, TPH2, LHFPL5, PAX5, GATA5
Column: aging-16-205668-s001.xlsx-Sheet1-Supplementary_Table_1_List_of_co-upregulated_and_co-downregulated_genes_in_TERTp-mutated_gliomas_in_the_high_immune_and_high_stromal_groups

Genes (165): HOXA5, PADI1, OTP, HAND2, AREG, HOXD11, GZMK, FAM177B, HOXB6, HOATZ, HOXB5, CD300LB, KLRB1, SAA1, HOXB3, MMP7, MAB21L2, CAPN6, HOXC13, DSG2, HOXA10, AFP, OR51E1, SVOPL, FOXD3, GPR157, PI3, CD80, FBXO39, TRPM8, VSTM1, SAA2, HOXD13, FAM81B, SLAMF9, FNDC11, SCGB1D2, CD70, CD40LG, DYNLT4, GPR141, SERPINA5, EOMES, MYBPH, PTGER1, SIX6, CSTA, SLC9C2, RBM46, HGD, HOXB4, ITPRID1, TRAT1, HOXD9, TREM1, KRT75, CCR2, CHRNA9, CCDC190, WDR38, HOXB8, HMGA2, MAP1LC3C, HOXA1, CA3, HOXB13, CFAP45, HOXA11, CFAP107, SIRPG, KRT80, SHOX2, IBSP, TMEM150B, HOXA3, TREML2, WT1, CEACAM4, MIA, GBA3, UBASH3A, HOXD10, SLC34A2, RASEF, HOXC9, CASP5, CD3D, CFAP144, HOXA6, DKKL1, ADGRE1, FCGR2C, GATA4, C7orf57, PTPN22, HDC, HOXA4, SPAG17, POSTN, SIT1, GALNT5, HOXA2, HLA-DQB2, GPR82, TIMD4, HOXA13, CKM, HOXC10, NKX2-5, LIMS3, CLEC12A, MMEL1, MACC1, KRT7, SLAMF1, ICOS, HOXC8, ZNF683, NME8, PLA2G2A, OSR2, HOXA7, HOXA9, TNNI2, IDO1, OTOS, PRG2, HOXC11, IL2RA, IL10, CXCL6, EXOC3L2, C1orf87, FEZF1, CLEC5A, GPR18, APCDD1L, PAX3, ANKUB1, HTRA4, PLEK2, CATSPER1, TNFSF14, PYHIN1, CFAP100, HOXB2, KLHDC7A, C6, AQP5, FAM3D, CXCR3, CCL20, LRRC15, CD3G, TNFSF12-TNFSF13, CMKLR2, C6orf15, COXFA4L3, TGM5, CIMIP2C, HPD, MAP3K19, HOXC6, LRRC18, VGLL2
Column: aging-16-205668-s001.xlsx-Sheet1-Unnamed_1

Genes (44): GATA4, HOXC10, CXCR3, HOXC6, WT1, GZMK, HOXB2, FCGR2A, HLA-DQB2, HOXC13, CLEC12A, CD80, SHOX2, CD40LG, HOXA4, HOXA5, CCL20, IL2RA, HOXB6, HOXA6, HOXA10, HOXD10, CD3D, SLAMF1, IL10, NKX2-5, ADGRE1, HAND2, PTPN22, CD300LB, KLRB1, HOXB5, HOXA9, AFP, HOXA3, HOXA7, HOXA11, ICOS, HOXB4, CD3G, TREM1, CCR2, EOMES, HOXA2
Column: aging-16-205668-s002.pdf-0-ID

Genes (28): HOXA13, AREG, MMP7, TREML2, CXCL6, SPAG17, CD70, SAA1, POSTN, HOXD11, UBASH3A, HOXB8, IDO1, HOXC9, TNFSF14, TRAT1, CEACAM4, HOXD9, FOXD3, HOXA1, KRT7, OTP, HOXC11, ZNF683, CLEC5A, PAX3, HOXB3, HOXD13
Column: aging-16-205668-s002.pdf-1-HOXC8

Paper: PMC11006486
